Paper: PMC10779130
Source: Rummagene, which extracts columns of genes from supplementary tables. Genes are given as human symbols even where the study used another organism, and not in the table's order.

Column: ijms-25-00636.nxml--DMRs
Caption: Other key genes with dynamic 5mC were also involved in the pathogenesis of schizophrenia (**Table 1**)  Association of 5mC with schizophreniaKLF9SFXN1SPRED2ALS2CLRELNBDNFSLC6A3DTNBP1GAD1COMT
Genes (10): BDNF, SPRED2, SFXN1, ALS2CL, KLF9, GAD1, COMT, SLC6A3, DTNBP1, RELN
